Paper: PMC8913306
Gene lists read by software from the paper's tables and supplementary files (Rummagene). Names were converted to human gene symbols, whatever the organism studied; row order is not kept.

Column: mmc3.xlsx-log2_fold_change-Differentially_expressed_genes_after_DIMT1_knockdown; mmc3.xlsx-log2_fold_change-Unnamed_1; mmc3.xlsx-counts-Normalized_raw_counts_of_the_differentially_expressed_genes_in_control_left_and_in_samples_after_DIMT1_knockdown_right; mmc3.xlsx-counts-Unnamed_1
Caption: Supplementary Table S3
Genes (45): ENTPD4, IAPP, NUAK1, TTC13, VPS9D1, CDC40, CLCN2, ZNF708, EXOSC7, NIBAN1, RNF207, TNFAIP8, CLEC2D, CES2, POLH, GPR161, TUG1, CCDC93, SREK1IP1, MAGI2, PDE8A, FLNB, RARRES1, B4GALNT4, MCAM, RIMS2, ABCA7, NBR1, NFIX, DNAJC19, SRP68, C10orf88, CNKSR2, RRM2B, MND1, TP53I11, FAM120C, WSB1, TIAL1, SPATS2, MIF4GD, OSBPL9, PDSS2, GLRX3, CTSH
